Paper: PMC1779574
Gene lists read by software from the paper's tables and supplementary files (Rummagene). Names were converted to human gene symbols, whatever the organism studied; row order is not kept.

Column: gb-2006-7-7-r65-S4.xls-Table_S4-Unnamed_1
Caption: an Excel spreadsheet listing all confirmed GYNGYN donors for seven species. Additional data file **4**  Additional data file 4Selected sequence traces that exemplify the experimental verification of GYNGYN donors  Click here for file
Genes (7): ANAPC4 ANGPT1 RBM10 SEMA5B STAT3 TOM1 VCF2

Column: gb-2006-7-7-r65.nxml--Gene_symbol
Caption: with confirmed GYNGYNs having at least three ESTs for e and i transcripts (Table **2**)  Experimental verification of human GYNGYN donorsANAPC4ANGPT1SEMA5BRBM10TOM1STAT3CXorf44LTBP1
Genes (8): ANAPC4 ANGPT1 LTBP1 RBM10 SEMA5B STAT3 TOM1 VCF2
